Paper: PMC7016125
Source: Rummagene, which extracts columns of genes from supplementary tables. Genes are given as human symbols even where the study used another organism, and not in the table's order.

Column: 41698_2020_Article_108.nxml--TF_binding_with_SE
Caption: cells frequently acquire SEs to promote oncogene expression, which mediates the dysregulation of signaling pathways.2**1**  SEs involved in cancerTCF4ESRBRD4TAL1GATA2GATA3NFE2L2, CEBPBMYB/TGFBR3
Genes (6): BRD4, ESR1, GATA2, GATA3, TAL1, TCF4
